Gene lists read by software from the paper's tables and supplementary files (Rummagene). Names were converted to human gene symbols, whatever the organism studied; row order is not kept.

Genes (10): BIRC5, BUB1, CDC20, CDK1, KIF4A, MELK, NDC80, PBK, TOP2A, TTK
Column: fgene-13-928407.nxml--Name
Caption: the node degree, we calculated the top 10 hub genes among the 716 DGEs (**Table 3**)  Top ten hub genes with a higher degree of connectivityTOP2ACDK1BUB1CDC20BIRC5MELKKIF4APBKNDC80TTK

Paper: PMC9552700
